Gene lists read by software from the paper's tables and supplementary files (Rummagene). Names were converted to human gene symbols, whatever the organism studied; row order is not kept.

Genes (40): NPY, IL1B, ALOX5, HNF4A, TNF, LCN2, CYP2E1, PTGS2, ARG1, PIK3CA, PTGS1, NR1H4, F2, AHR, VEGFA, NOS1, NOS3, HSP90AA1, CASP3, HMGCR, TLR4, ESR1, NFKB1, PPARG, HPGDS, INS, CNR1, NQO1, PPIG, NOS2, SOD2, APP, ALB, NR3C1, AKT1, AR, CYP3A4, SREBF1, IL6, PPARA
Column: aging-13-202832-s004.docx-0-name
Caption: The network of 11**4**

Genes (40): SYK, LTB4R, NR3C2, PLA2G2A, DCN, MIF, CNR2, NR1I2, CYP2C8, ESR2, S100B, GOT2, MTTP, DPP4, NR0B1, DNMT1, PTPN1, CP, NPPB, CASR, GCK, ITGB3, GPER1, CBS, P2RY12, CAMP, ITGB2, ALOX15, CYP1A2, NFKB2, VLDLR, XDH, HCAR2, PRKCB, CES1, EPRS1, LGALS3, PTK2B, TRPV1, CTSB
Column: aging-13-202832-s004.docx-1-name
Caption: The network of 11**4**

Genes (34): APRT, PPARD, SOAT2, PIK3CG, CYP2D6, SHBG, SUCNR1, HSPA2, SOAT1, ESRRB, NR1H2, ALDH2, PNP, PVR, LYZ, PIN1, PAEP, SUCLA2, MTAP, PTGIS, EARS2, HAL, MTRR, FADS2, HSD11B1, HDAC9, LTB4R2, FURIN, NR1H3, PTGIR, SFTPD, CAD, PPP3CA, HNF1A
Column: aging-13-202832-s004.docx-2-name
Caption: The network of 11**4**

Genes (40): ACE, LDLRAP1, ENG, APOA4, DECR1, BCL3, ABCG5, IL18, IL17A, MMP2, F2, SLC17A4, CYP27A1, WRN, FN1, AHR, LCAT, IGF1, MMP9, ADIPOQ, CX3CR1, CCL3, CASR, CLU, ABCA1, SCARB1, HMOX1, BMP2, ALOX5, FABP4, AGER, IL10, EDN1, CNR2, CAV1, CCL4, LMNA, SELP, HMGB1, ALOX5AP
Column: aging-13-202832-s003.docx-0-Atherosclerosis
Caption: the 1005 therapeutic targets of AS, and the 114 common targets, is provided in **Supplementary Tables 3**

Genes (40): UCP1, SOCS1, SORL1, TUFM, TLR3, SELPLG, CXCR6, TFPI, ZMPSTE24, ADAMTS3, TAGLN, SRI, TIE1, TNFRSF1A, SLC33A1, IRS2, DKK1, CLOCK, CCL4L2, TSC1, TCF21, ABCA12, IL32, SREBF1, SYK, PTPN22, ZFP36, CREG1, BECN1, HDAC3, SGSM3, NISCH, MMRN1, TNFSF12, AIMP1, NOS1AP, MBTPS1, KCNH4, LDB2, TOR2A
Column: aging-13-202832-s003.docx-0-Atherosclerosis_1
Caption: the 1005 therapeutic targets of AS, and the 114 common targets, is provided in **Supplementary Tables 3**

Genes (39): SCG2, SMPD1, SLC12A3, SP1, NPHS2, VIM, TRPC6, SSRP1, THOP1, CRISP2, ZNF148, ST14, TFAM, STAT6, TRAF2, TRAF6, SKP2, XBP1, SOS1, NR2F2, LRP8, SMARCA4, SLC22A1, VCL, UMOD, SPARC, SLC9A1, TAC1, TP73, TGFB1I1, FGF23, SNAI2, ZNF202, SRY, SSTR2, SLC3A2, TTR, THBS4, TRAF1
Column: aging-13-202832-s003.docx-0-Atherosclerosis_2
Caption: the 1005 therapeutic targets of AS, and the 114 common targets, is provided in **Supplementary Tables 3**

Genes (38): PLTP, CCR5, CDKN2A, PON2, CXCR4, NPY, SPP1, IL1A, TXN, MMP12, UCP2, PCSK9, NLRP3, VWF, REN, TLR2, CCR2, APOH, TCF7L2, RETN, ATM, LIPG, AKR1B1, TP53, NFKB1, CXCL12, ESR2, APOM, PIK3CG, PPARA, OLR1, TNFRSF11B, PECAM1, NFE2L2, F7, PTX3, MMP3, EGR1
Column: aging-13-202832-s003.docx-1-Atherosclerosis
Caption: the 1005 therapeutic targets of AS, and the 114 common targets, is provided in **Supplementary Tables 3**

Genes (27): ADAM33, AS3MT, SEMA6A, IL17D, SGMS2, CCL4L1, OSCAR, KISS1R, TMED7, FOXP3, TNFSF12-TNFSF13, PLAAT1, IL27, NCEH1, MYDGF, NIF3L1, KLF14, TNFRSF12A, TICAM2, IL20, OSCP1, KIF6, RMC1, SAMD9, EARS2, KCNH8, DNER
Column: aging-13-202832-s003.docx-1-Atherosclerosis_1
Caption: the 1005 therapeutic targets of AS, and the 114 common targets, is provided in **Supplementary Tables 3**

Genes (40): TBX18, HGS, TMSB10, ARHGEF2, H6PD, DGAT1, SOAT2, TNFRSF11A, TNFSF13, IL33R, HS3ST1, STIM1, PDE5A, MTSS1, SLC16A3, KMT2B, ADAM9, KALRN, SQSTM1, AOC3, GPR55, FADS2, NRP1, ABCG2, RIPK2, GOSR2, TNFSF9, PPIG, PTGES, CH25H, IL27RA, CD163, SLIT2, PLPP3, SUCLA2, GSTO1, ECE2, PCLAF, ADAMTS1, KMT2D
Column: aging-13-202832-s003.docx-1-Atherosclerosis_2
Caption: the 1005 therapeutic targets of AS, and the 114 common targets, is provided in **Supplementary Tables 3**

Genes (39): CCL5, NOX4, TNFSF4, GJA4, TNC, LTA, CSF2, ACAT1, TFPI2, BSG, SOAT1, STAT1, TIMP1, CCR7, ADM, ELN, ACE2, EPRS1, CD44, MOK, APOA5, XPR1, GNB3, HIF1A, FLT1, IL33, ALB, THBS1, FCGR3A, APOL1, CHIT1, DPP4, CAMP, ANGPT1, EPHX2, ANGPT2, SREBF2, FTO, TGFB1
Column: aging-13-202832-s003.docx-2-Atherosclerosis
Caption: the 1005 therapeutic targets of AS, and the 114 common targets, is provided in **Supplementary Tables 3**

Genes (38): RHOA, AHCY, APLNR, ADRA2B, CAPG, CAPN1, STS, ADCY8, ALDH2, BDNF, ANXA2, ATOH1, APEX1, AMBP, APOC2, DDR1, BMP7, ATR, TMED7-TICAM2, BCR, BLM, CALU, CAST, C1QBP, BCL2, KLF5, AOC2, BGN, CASP9, GSTM1, AKT2, BRCA1, ANPEP, ADAM10, ADAM8, ABR, ACAN, ATP7A
Column: aging-13-202832-s003.docx-2-Atherosclerosis_1
Caption: the 1005 therapeutic targets of AS, and the 114 common targets, is provided in **Supplementary Tables 3**

Genes (40): PARP3, KHDRBS1, TRAF3IP2, ADAMTS5, KERA, CAMKK2, CARD8, CREB3, FRS2, KLRK1, FST, LPCAT3, CCR9, LYPLA1, DCTN6, LBX1, MERTK, SEMA4D, NES, SLC2A6, CYSLTR1, HDAC5, KAT5, EBP, CXCL13, NFAT5, KCNE2, ABCB6, OGA, MPZL2, SNF8, COPS5, IL18BP, EBI3, NOXA1, TMED1, RIPK3, POSTN, ZNRD2, PPARGC1A
Column: aging-13-202832-s003.docx-2-Atherosclerosis_2
Caption: the 1005 therapeutic targets of AS, and the 114 common targets, is provided in **Supplementary Tables 3**

Genes (40): PLA2G6, PLAU, S100A8, CX3CL1, PAPPA, THBD, VLDLR, NR1H3, HSPB3, AIF1, SORT1, F11R, MAPK3, TNFSF10, TM7SF2, KLF4, MMP8, ALOX15B, NR0B1, GPX1, APRT, ITGB2, CHDH, APP, KL, GABPA, IL37, S100A12, ANGPTL4, UTS2, PTGIR, MTTP, INSR, MAPK1, CXCL1, ADAMTS7, PGF, VPS51, AKT1, ARG1
Column: aging-13-202832-s003.docx-3-Atherosclerosis
Caption: the 1005 therapeutic targets of AS, and the 114 common targets, is provided in **Supplementary Tables 3**

Genes (40): DNAH8, COMP, CDKN1C, CCNA2, CYLD, CR1, DHCR7, DCN, CRYGD, CCR6, CD74, CYP3A4, CDH13, CD28, NQO1, CSF1R, DAP, CYP2J2, COL15A1, CTSC, CYP2D6, CYP26A1, CDC42, CD5L, DAG1, CNR1, CYP2E1, BRINP1, CDK9, CNP, CTSS, DEFB4A, CYP7A1, CDKN1A, CDK5, CTSL, DNASE1, CRY1, CYP2C8, CTF1
Column: aging-13-202832-s003.docx-3-Atherosclerosis_1
Caption: the 1005 therapeutic targets of AS, and the 114 common targets, is provided in **Supplementary Tables 3**

Genes (39): SIRT3, TRAM1, CARHSP1, DDAH1, GREM1, IL19, KLF15, PALLD, MPRIP, NPC1L1, IL17B, ADGRA2, MCF2L, SCAP, EIF3K, SASH1, CD274, NUP62, ARHGEF26, DDAH2, PADI4, TES, APPL1, SOSTDC1, POU2F3, SLC39A1, PALD1, SLC16A8, HBP1, SLC17A5, HILPDA, PYCARD, ANGPTL2, PCOLCE2, ZNF318, CES3, ICOS, PADI1, SETD2
Column: aging-13-202832-s003.docx-3-Atherosclerosis_2
Caption: the 1005 therapeutic targets of AS, and the 114 common targets, is provided in **Supplementary Tables 3**

Genes (40): HSD11B1, ELK1, ID3, HSPB2, HSPA4, IRAK1, CST3, GC, CRK, MMP13, CTSK, HMGCR, NR4A1, FOXO1, MT2A, CES1, TNFRSF9, IL15, HLA-C, FMO3, DNMT1, F5, CASP1, CD68, CD34, HSPB1, FGF2, INS, CYBB, CD59, CASP3, IGF1R, IL1RN, FCGR3B, CTSB, MAPK14, GAS6, CBS, CFH, GOT2
Column: aging-13-202832-s003.docx-4-Atherosclerosis
Caption: the 1005 therapeutic targets of AS, and the 114 common targets, is provided in **Supplementary Tables 3**

Genes (39): EVPL, S1PR1, HMGA1, SERPIND1, GPX4, GTF3A, NR5A2, FBN2, GLP1R, GCK, FMOD, HAS2, RCAN1, GRN, FGF1, PTK2B, HDLBP, FGFR1, ETS1, FLNA, GJA5, GPI, EFNB1, TYMP, ATN1, F2RL1, HAL, EGFR, FOS, FPR2, GTF2H1, GSR, EDA, NR3C1, FGF13, HSPA2, DSPP, GSTM2, NR6A1
Column: aging-13-202832-s003.docx-4-Atherosclerosis_1
Caption: the 1005 therapeutic targets of AS, and the 114 common targets, is provided in **Supplementary Tables 3**

Genes (39): SOST, CD248, DPP8, IRAK4, NOD2, CYP26B1, SUCNR1, DLL4, P2RY13, ADIPOR1, CDKAL1, MAGEE1, GP6, AHRR, ATG16L1, CD177, PNPLA2, TET2, SLC2A4RG, BATF3, SLC39A8, TESC, SLC2A9, KMT2E, DCTN4, ZC3HC1, APOBR, TLR7, TREM1, MLXIPL, DYM, TBX20, PTOV1, LTB4R2, CCAR2, TM6SF2, TLR9, SOX18, ACKR3
Column: aging-13-202832-s003.docx-4-Atherosclerosis_2
Caption: the 1005 therapeutic targets of AS, and the 114 common targets, is provided in **Supplementary Tables 3**

Genes (39): NR1I2, S100A9, WNT5A, CNBP, NOX1, MT-CO2, RNF19A, XDH, P2RY2, PIK3CA, NTN1, AHSA1, HNF1A, GDF15, VTN, ADAMTS4, ADAM15, HPSE, ANGPTL3, AIMP2, TERT, TNFSF11, TNFRSF4, PTGDS, PIK3CB, HPGDS, RYR3, GRAP2, HDAC9, ADAM17, NR4A3, NAMPT, TIMP3, POLDIP2, NR1H4, SCD, PIK3CD, SFTPD, CAPN10
Column: aging-13-202832-s003.docx-5-Atherosclerosis
Caption: the 1005 therapeutic targets of AS, and the 114 common targets, is provided in **Supplementary Tables 3**

Genes (40): LIPA, HTN3, ISG20, IL2, LYZ, JAK2, IGFBP7, SMAD3, ILK, LCN2, LMNB1, ITGAD, KCNA3, IL7, IL5, ITIH4, MAZ, ITGAM, JUP, IDO1, IFI27, SMAD7, MAOA, MC4R, IDH2, IL11, IKBKB, INPP5D, IL6R, LRP5, IRF5, ITGB4, LTB, LOX, CD46, KIT, LTBR, LEPR, MAF, IL9
Column: aging-13-202832-s003.docx-5-Atherosclerosis_1
Caption: the 1005 therapeutic targets of AS, and the 114 common targets, is provided in **Supplementary Tables 3**

Genes (39): TSLP, ADIPOR2, ARHGAP24, SP6, SLCO6A1, DPP9, UNC5B, HSH2D, ELOVL6, PDIA2, ORAI1, SAMD1, GPR119, IL23R, SPZ1, ORMDL3, PRSS55, COLEC12, SESN2, APOL6, ARCN1, RETNLB, STEAP4, ROBO3, EHMT1, TMEM18, ARHGEF28, PNPLA3, IL25, DHX40, MYOCD, PDGFD, PAQR7, KCTD15, PDIK1L, PRAP1, NOX5, P2RY12, MARCHF10
Column: aging-13-202832-s003.docx-5-Atherosclerosis_2
Caption: the 1005 therapeutic targets of AS, and the 114 common targets, is provided in **Supplementary Tables 3**

Genes (37): HBEGF, CYP2B6, BMP4, ADD1, LTB4R, FABP5, GCH1, FGB, F2R, CAT, CP, ACSL1, DUSP1, ANXA5, AQP1, CYP1A1, GHSR, ESRRB, AGTR2, VKORC1, GH1, CDKN1B, GJA1, CSF1, CCR3, CREB1, EPHA2, ABCA4, OR10A4, EPHB2, CAD, AR, CEL, EGF, TRIB3, CYP1A2, APOBEC1
Column: aging-13-202832-s003.docx-6-Atherosclerosis
Caption: the 1005 therapeutic targets of AS, and the 114 common targets, is provided in **Supplementary Tables 3**

Genes (37): MAP3K5, MT-ND5, NT5E, NFKB2, CXCL9, MT-ND6, PCSK6, MPG, FURIN, NME2, MYLK, MT-CO1, P4HB, MTRR, KMT2A, NOS1, MEF2C, NCF2, NDUFA2, PAK1, PNP, PEBP1, MPV17, OSBP, MYH9, PAEP, MTAP, NFE2, MAP3K10, MFGE8, DDR2, MDM2, NPPA, NPPB, MMP7, MMP11, NRF1
Column: aging-13-202832-s003.docx-6-Atherosclerosis_1
Caption: the 1005 therapeutic targets of AS, and the 114 common targets, is provided in **Supplementary Tables 3**

Genes (38): HSP90AA1, LIPE, ITGAX, MYC, KNG1, NR4A2, IRF6, IL2RA, IGFBP1, MT-CYB, HGF, MGP, HSPA1A, ITGB3, GSTT1, LRP6, GZMB, NR3C2, ITGAV, NRG1, IRF1, HNF4A, HSPG2, IFNA1, MMP14, KISS1, HABP2, KDR, MIF, GPER1, LGALS3, MEFV, CXCR2, MYD88, IFNA13, MSRA, CCN1, GSK3B
Column: aging-13-202832-s003.docx-7-Atherosclerosis
Caption: the 1005 therapeutic targets of AS, and the 114 common targets, is provided in **Supplementary Tables 3**

Genes (40): SLC26A4, PROX1, PDE4A, PRKAB1, MAP2K1, PRKCB, PTPN1, PCDH8, SERPINB9, PROS1, PIN1, PDGFA, PRF1, RELN, PCOLCE, RGS1, PPP3CA, PLIN1, PSMC5, PVR, PCSK5, PTGER3, PTHLH, PTN, MAPK7, RASGRF1, PRKAA1, PSMD9, RAG1, PREP, PTGIS, PCNA, PTPRF, PRKAA2, RGS2, LGMN, RFX5, POU2F1, PRL, PDK4
Column: aging-13-202832-s003.docx-7-Atherosclerosis_1
Caption: the 1005 therapeutic targets of AS, and the 114 common targets, is provided in **Supplementary Tables 3**

Genes (38): IL6, BMP8A, FASLG, SOD1, SOD2, CCL2, AGT, HP, TLR4, IGF2, ESR1, LPA, PPARG, LDLR, PTGS2, CETP, SOCS3, CYBA, ICAM1, HSPA1B, PARP1, ALOX15, PLAT, MMP1, IFNG, APOE, CRP, NECTIN2, STAT3, HRH1, SERPINE1, NPC1, LTA4H, PON1, NOS2, PLA2G2A, NOS3, SIRT1
Column: aging-13-202832-s003.docx-7-Atherosclerosis_2
Caption: the 1005 therapeutic targets of AS, and the 114 common targets, is provided in **Supplementary Tables 3**

Genes (15): RB1, CCL19, RARRES2, PDZK1, NOTCH1, CCL21, PDGFB, ENPP1, NPPC, PPARD, PTAFR, PLA2G4A, RBP4, PTGS1, RENBP
Column: aging-13-202832-s003.docx-8-Atherosclerosis
Caption: the 1005 therapeutic targets of AS, and the 114 common targets, is provided in **Supplementary Tables 3**

Genes (15): CCL17, CCL11, ST3GAL4, SRSF2, ROS1, SHBG, CCL18, S100A1, S100B, CCL25, SAT1, SRSF1, CCL20, SDC1, CCL23
Column: aging-13-202832-s003.docx-8-Atherosclerosis_1
Caption: the 1005 therapeutic targets of AS, and the 114 common targets, is provided in **Supplementary Tables 3**

Genes (14): SERPINB2, APOA1, TRPV1, TNF, VCAM1, VEGFA, ROCK1, IL1B, BRD4, PLA2G7, TTPA, APOC3, MAPK11, NR1H2
Column: aging-13-202832-s003.docx-8-Atherosclerosis_2
Caption: the 1005 therapeutic targets of AS, and the 114 common targets, is provided in **Supplementary Tables 3**

Genes (26): RCVRN, LCT, MIF, GPT2, EIF3F, GRIN3B, ARG1, GRIN3A, SHBG, VDR, PLA2G1B, OTC, GRIK1, RORA, LSS, PVR, ARG2, CPQ, ALDH18A1, TOP2A, GRIK3, IL1B, GLUL, INS, C8G, GRIK2
Column: aging-13-202832-s002.docx-0-Gene_symbol
Caption: TGLQ were collected from TCMIP. Among these, there were 305 putative targets for CH, 33**2**

Genes (22): ECI2, ARF6, ATP5F1A, PPARD, PRKCB, COMT, ARF1, AADAT, GLRA3, PRKCA, GRIN2D, GRIN2B, SIGMAR1, PPARA, GRIN2A, GABRG3, GUCA1A, PPARG, GLTP, SQLE, GRIN2C, PPP1CC
Column: aging-13-202832-s002.docx-0-Gene_symbol_1
Caption: TGLQ were collected from TCMIP. Among these, there were 305 putative targets for CH, 33**2**

Genes (30): HSD17B11, P4HA1, CYP19A1, SCN3B, MED1, ACOX1, SCN9A, NAGA, SCN11A, ADH1B, MTTP, ITPR1, SREBF1, MAN1B1, P4HA2, RXRG, FADS1, FFAR1, CYP27B1, LTB4R, RXRB, SCN7A, CYTH2, MAOB, SCN3A, FADS2, SCN5A, HDAC9, LTB4R2, HSD17B6
Column: aging-13-202832-s002.docx-0-Gene_symbol_2
Caption: TGLQ were collected from TCMIP. Among these, there were 305 putative targets for CH, 33**2**

Genes (31): GRIK5, ADH5, HSP90AA1, SLC7A11, NPPB, HSD11B1, SULT2B1, GRIK4, LCN2, CYP2C8, CTSB, AASS, FURIN, SLCO1B3, HNF4G, PPT1, CASR, CLEC4E, SLC25A15, TYR, DHFR2, JAK1, TAT, SLC15A1, HSD11B2, AMY1A, HNF4A, SFTPD, SLC25A18, GCK, SLC25A2
Column: aging-13-202832-s002.docx-1-Gene_symbol
Caption: TGLQ were collected from TCMIP. Among these, there were 305 putative targets for CH, 33**2**

Genes (25): IFNB1, ESRRB, ALB, OAZ2, SLC1A1, EARS2, SULT2A1, DAO, SLC1A6, SLC1A3, AHR, FPGS, GRIN1, NCAN, HDAC2, OAZ1, GM2A, OAZ3, CDK6, ODC1, SLC1A7, SLC1A2, ATP5F1B, ESRRA, NADSYN1
Column: aging-13-202832-s002.docx-1-Gene_symbol_1
Caption: TGLQ were collected from TCMIP. Among these, there were 305 putative targets for CH, 33**2**

Genes (32): MMACHC, NQO1, TMLHE, SLC13A2, MMAB, ACOT13, SLC13A3, ACHE, FOLR2, HBA1, OXCT1, SDHC, HBB, SDHD, SDHB, FOLR1, SDHA, SRD5A2, SUCNR1, OXCT2, RDH5, RDH8, PLOD3, BBOX1, AOX1, FOLR3, PLOD1, SLC13A1, PLD2, PLD1, MMAA, UCKL1
Column: aging-13-202832-s002.docx-1-Gene_symbol_2
Caption: TGLQ were collected from TCMIP. Among these, there were 305 putative targets for CH, 33**2**

Genes (36): PYGL, GABRA4, RAB9A, LPL, YWHAE, CA2, CA6, CA3, GABRA2, PYGM, AADACL2, ABAT, TXNRD1, NAGS, PSAT1, CA1, ADRB1, NCOA2, HSPA2, NFKB2, FTCD, NCOA1, LTF, ADRB2, SMOX, CA9, CA7, PLA2G2D, CA4, AKT1, GABRA5, PLA2G2E, GABRA1, PLA2G2A, GABRA3, NFKB1
Column: aging-13-202832-s002.docx-2-Gene_symbol
Caption: TGLQ were collected from TCMIP. Among these, there were 305 putative targets for CH, 33**2**

Genes (32): ACY1, MBL2, RNASE1, NR1I3, S100P, SPTLC1, BAAT, SLC7A8, MT-CO1, ALOX5, ALAS2, NME1, SMARCA5, UBC, ALAS1, HOXA10, ACY3, MT-CO2, SEC14L2, SPTLC2, COX6A2, S100B, SERPINC1, PPP3CA, NR1I2, ABL1, ASPH, BGLAP, GSS, CSNK2A1, MT-CO3, PRDX5
Column: aging-13-202832-s002.docx-2-Gene_symbol_1
Caption: TGLQ were collected from TCMIP. Among these, there were 305 putative targets for CH, 33**2**

Genes (25): QPRT, MTHFR, MTHFD1, PHOSPHO1, ALAD, AMN, HCAR2, AMT, ALDH1A3, ALDH1A1, ATIC, FAAH, PNP, MMUT, LRAT, ALDH1L1, CYP2A6, ALDH1A2, MTHFD2, PTGIS, DHODH, PTGIR, TYMS, P2RY12, HCAR3
Column: aging-13-202832-s002.docx-2-Gene_symbol_2
Caption: TGLQ were collected from TCMIP. Among these, there were 305 putative targets for CH, 33**2**

Genes (55): SF3B3, PIM1, RXRA, ASNS, AKR1C3, GPER1, CYP1B1, PRKACA, AKR1C1, BCAT1, GATB, GRID2, ABO, AMY2B, MB, GPT, PMP2, HSD3B1, SLC7A3, SLC25A22, GLUD2, GRID1, OPLAH, GLUD1, ENPEP, AKR1C2, TLR4, ESR1, GAD1, GNPDA1, STK17B, SLC7A2, BCAT2, AMD1, SIGLEC1, GATM, CBR1, SLC7A4, GABRA6, GLS, AR, PGR, NOS2, SLC7A1, TNF, FOLH1, AMY2A, GMPS, PRLR, ATP5F1C, GAD2, NOS3, UBA1, ESR2, OAT
Column: aging-13-202832-s002.docx-3-Gene_symbol
Caption: TGLQ were collected from TCMIP. Among these, there were 305 putative targets for CH, 33**2**

Genes (59): DARS2, CTPS1, SRR, VEGFA, F2, TRPA1, B2M, CRH, LYZ, AARS2, GLDC, COX7B, CARS2, SERPINB3, CBS, AARS1, CACNA1C, PTH, COX7C, GNMT, IARS1, COX6B1, SLC32A1, GLYATL2, CTSD, IARS2, TRPV1, CAMP, GLYATL1, COX7A1, CACNA1S, METAP2, GLRA1, ASRGL1, ACADSB, AGXT2, GPR18, GCSH, PAH, GSTP1, NARS1, ASS1, GLRA2, COX5B, S100G, CLPP, SLC19A3, CAD, YARS2, CANT1, CACNA1D, CACNA1F, SLC36A1, KYNU, VARS1, TRPV3, MGMT, ADSS2, COX5A
Column: aging-13-202832-s002.docx-3-Gene_symbol_1
Caption: TGLQ were collected from TCMIP. Among these, there were 305 putative targets for CH, 33**2**

Genes (50): NNMT, TOP2B, GPBAR1, APOD, TCN1, APRT, RDH11, SRPK2, P3H3, PCYT1A, XDH, RLBP1, DHRS3, ITGAL, NFKBIA, PCYT1B, P3H1, SUCLA2, DPYD, SUCLG2, ITGB2, ACP1, RBP1, MTFMT, DHRS4, CUBN, RDH14, SUCLG1, APP, P3H2, GNAS, FABP6, SLC25A10, RBP3, ADH1C, HMGCR, CES1, MTAP, ACACB, CFTR, ESRRG, RDH13, PECR, FECH, RDH12, YARS1, RETSAT, ALOX15, ACO2, TKT
Column: aging-13-202832-s002.docx-3-Gene_symbol_2
Caption: TGLQ were collected from TCMIP. Among these, there were 305 putative targets for CH, 33**2**

Genes (26): CASP3, ANXA1, NQO2, ATP1A3, GRM1, PTGS2, GRM8, PIK3CG, GABRB2, GABRB3, GABRB1, GOT1, GRM4, GCLM, GLS2, ATP1A2, GOT2, ATP1A1, IL6, PTGS1, RIDA, LALBA, GCLC, CTRB1, GRM7, RUVBL2
Column: aging-13-202832-s002.docx-4-Gene_symbol
Caption: TGLQ were collected from TCMIP. Among these, there were 305 putative targets for CH, 33**2**

Genes (29): CACNB4, GLRB, PCCB, PTPN1, COX4I1, F10, DARS1, ACCS, MT-ND1, RABGGTA, SLC1A5, CTH, CSAD, CACNB3, CACNB2, MTRR, PPAT, PIN1, SLC1A4, NEIL1, CDO1, GCAT, DPP4, RABGGTB, ASS1, SDS, AGXT, SLC6A5, CACNB1
Column: aging-13-202832-s002.docx-4-Gene_symbol_1
Caption: TGLQ were collected from TCMIP. Among these, there were 305 putative targets for CH, 33**2**

Genes (30): PYCR3, CLEC14A, PYCR1, SLC2A1, PI4K2B, ADCY5, PYCR2, SLC5A2, MTNR1A, ADCY2, PPIA, DBI, MTNR1B, ABCC5, PARS2, PPIF, PIK3R1, PRODH, GAPDHS, PPIB, PLK1, ITGA5, SLC6A14, TUBB, PIK3CA, KHSRP, PLPBP, KANSL3, ITGB3, PPIC
Column: aging-13-202832-s002.docx-4-Gene_symbol_2
Caption: TGLQ were collected from TCMIP. Among these, there were 305 putative targets for CH, 33**2**

Genes (27): GRIA4, GABRD, CA14, NR3C2, SYK, NR0B1, TRAPPC3, PTK2B, PKIA, GRIA1, SMS, GGCX, AURKB, HIBCH, CA5B, FKBP1A, UGT3A1, CA5A, NR3C1, ACTB, GRIA3, GRIA2, KYAT3, EPRS1, ALDH2, CA12, HSD17B1
Column: aging-13-202832-s002.docx-5-Gene_symbol
Caption: TGLQ were collected from TCMIP. Among these, there were 305 putative targets for CH, 33**2**

Genes (30): COX8A, TH, KYAT1, SLC25A13, COX6C, SHMT2, MTR, FARSB, BHMT2, ADSS1, TRPM8, SHMT1, BHMT, OPRK1, SLC25A12, NFS1, PIPOX, DCN, FARS2, SLC38A3, PHYKPL, FARSA, CPA1, CARS1, HNF1A, PAICS, SLC6A9, IL4I1, NARS2, GLYAT
Column: aging-13-202832-s002.docx-5-Gene_symbol_1
Caption: TGLQ were collected from TCMIP. Among these, there were 305 putative targets for CH, 33**2**

Genes (31): CACNA1G, CACNA1I, MAPK8IP1, GSTA1, SRD5A3, SLC6A7, GLO1, KRT2, CYP3A5, CYP11B2, CACNA2D2, CACNA1A, NR1H3, PPIG, CACNA2D1, PPIH, CACNA1B, CYP2D6, CYP3A43, L3HYPDH, CACNA1H, CYP3A7, NR1H2, CYP1A2, CYP2C9, CACNA2D3, PYCR2, GART, CYP3A4, CYP2E1, CACNG1
Column: aging-13-202832-s002.docx-5-Gene_symbol_2
Caption: TGLQ were collected from TCMIP. Among these, there were 305 putative targets for CH, 33**2**

Genes (30): LCTL, PAEP, KRTAP5-2, NR1H4, GABRE, GABRG1, DNPEP, GLT6D1, CEBPB, GABRP, PFAS, VLDLR, DNMT1, KRTAP5-3, LY96, NUDT9, ACSL4, RHO, GABRG2, HK1, LGALS2, GABRQ, LGALS3, PPP3R1, CALM1, CSNK2B, LGALS7, LGSN, HCK, KCNMA1
Column: aging-13-202832-s002.docx-6-Gene_symbol
Caption: TGLQ were collected from TCMIP. Among these, there were 305 putative targets for CH, 33**2**

Genes (31): SERPINA1, CYP17A1, SOAT2, SCN1B, SCN4B, SCN4A, CNR2, ORM1, SCN2A, SRD5A1, PAPSS1, ELOVL4, SCN8A, HLA-B, ISYNA1, OGDH, BCHE, CNR1, HPGDS, TGFBR2, SOAT1, ALDH5A1, SCN10A, SCN2B, ACSL3, TRDMT1, AKR1D1, SLC8A1, SCN1A, ATP2A1, HAO1
Column: aging-13-202832-s002.docx-6-Gene_symbol_1
Caption: TGLQ were collected from TCMIP. Among these, there were 305 putative targets for CH, 33**2**

Genes (33): DRD4, NEIL2, HAL, HARS1, KRT12, NOS1, EPOR, ASL, DHFR, DRD5, HDAC8, CP, NPY, TF, KARS1, GAMT, DRD3, FEN1, CYB5A, IYD, FTH1, TFRC, AZIN2, EGLN1, SOD2, FXN, CKM, POLB, AHSP, PRSS1, DRD1, HDC, DRD2
Column: aging-13-202832-s002.docx-6-Gene_symbol_2
Caption: TGLQ were collected from TCMIP. Among these, there were 305 putative targets for CH, 33**2**

Paper: PMC8109114
